Gene lists read by software from the paper's tables and supplementary files (Rummagene). Names were converted to human gene symbols, whatever the organism studied; row order is not kept.

Genes (6): LMNA, FSD1, ASTE1, SYPL2, FZD2, OR51A7
Column: cells-06-00040.nxml--Gene
Caption: by Sanger sequencing in family studies using one additional affected family member (proband: IV-2) (**Table 1**)  Family studies of the high-priority variants to identify genetic factors in DD and LD aIII-4ASTE1FZD2FSD1LMNAOR51A7SYPL2

Paper: PMC5753070
